Source: Rummagene, which extracts columns of genes from supplementary tables. Genes are given as human symbols even where the study used another organism, and not in the table's order.

Genes (11): CCDC85B, MMRN1, MT-CO1, MT-CYB, MT-ND2, MT-ND4, MT-ND5, REPS1, TAOK3, TPGS1, UBC
Column: main.nxml--Gene_name
Caption: target gene – Ct of reference gene. Four genes, MT-ND2, REX1BD, TPGS1 and UBC (**Table 4**)  RT-qPCR ΔCts of the 13-gene signature in leprosy progressors and household contactsCCDC85BMMRN1MT-CO1MT-CYBMT-ND2MT-ND4MT-ND5REPS1REX1BDSNHG32TAOK3TPGS1UBC

Genes (12): CCDC85B, MMRN1, MT-CO1, MT-CYB, MT-ND2, MT-ND4, MT-ND5, REPS1, REX1BD, TAOK3, TPGS1, UBC
Column: main.nxml--Gene; mmc2.docx-1-Gene

Genes (12): CCDC85B, GAPDH, MMRN1, MT-CO1, MT-CYB, MT-ND2, MT-ND4, MT-ND5, REPS1, TAOK3, TPGS1, UBC
Column: mmc2.docx-0-Gene_name

Genes (8): CCDC85B, GAPDH, MMRN1, REPS1, REX1BD, TAOK3, TPGS1, UBC
Column: mmc2.docx-0-Gene_name_1; mmc2.docx-0-Ensembl_ID

Paper: PMC8182229
